Paper: PMC5511083
Gene lists read by software from the paper's tables and supplementary files (Rummagene). Names were converted to human gene symbols, whatever the organism studied; row order is not kept.

Column: v1.xml-Table_1-Genes
Genes (8): ABCC9, ADA, ADORA2A, BDNF, BHLHE41, CRY2, PER2, PER3
